Source: Rummagene, which extracts columns of genes from supplementary tables. Genes are given as human symbols even where the study used another organism, and not in the table's order.

Genes (6): IFIT1, ISG15, JAK2, PTPN11, RPL32, SOCS1
Column: fmicb-12-752597.nxml--Unnamed_2
Caption: the total amount of input RNA. Primers used in this study were listed in **Table 1**  List of primers for real-time PCRRPL32ISG15ISG56JAK2SOCS1SHP1SHP2

Paper: PMC8506155
